Gene lists read by software from the paper's tables and supplementary files (Rummagene). Names were converted to human gene symbols, whatever the organism studied; row order is not kept.

Genes (24): AHCY ALDOA ALDOC ANXA6 ARPC5 BAG2 CAPG EEF2 HPRT1 HSPA5 MIF NME1 NT5C NUDT21 PARK7 PDIA3 PGAM1 PGK1 PPIB PRDX3 SPAG1 STMN1 TUFM TXNL1
Column: v1.xml-Table_1-Spot_Entry_name_b

Paper: PMC3519430
